Paper: PMC6727980
Source: Rummagene, which extracts columns of genes from supplementary tables. Genes are given as human symbols even where the study used another organism, and not in the table's order.

Column: v1.xml-Table_7-Gene
Genes (18): MUC5B, PLIN4, FSIP2, DSPP, RP1L1, MUC12, MUC6, MUC17, ABCA13, FLG2, MUC16, OBSCN, AHNAK, FLG, MUC5AC, HRNR, MAGEC1, MKI67

Column: v1.xml-Table_9-Gene_name
Genes (20): FSIP2, MUC12, MUC20, MUC4, MUC16, ABCA13, MUCL1, PLIN4, PKD1L1, FLG, MUC1, MKI67, MUC21, MUC5B, MUC6, AHNAK, RP1L1, OBSCN, HRNR, MUC15

Column: v1.xml-Table_10-Gene
Genes (13): MUC5AC, MUC1, MUC20, MUC15, MUC4, MUC17, MUC7, MUC16, MUCL1, MUC12, MUC5B, MUC21, MUC6
